Paper: PMC12131489
Source: Rummagene, which extracts columns of genes from supplementary tables. Genes are given as human symbols even where the study used another organism, and not in the table's order.

Column: 13052_2025_Article_1990.nxml-Table_3-Protein; 13052_2025_Article_1990.nxml-Table_4-Protein; 13052_2025_Article_1990.nxml-Table_5-Protein; 13052_2025_Article_1990.nxml-Table_6-Protein
Genes (8): MMP13, MMP10, MMP9, TIMP4, MMP8, MMP3, MMP2, TIMP1
